Paper: PMC2804237
Gene lists read by software from the paper's tables and supplementary files (Rummagene). Names were converted to human gene symbols, whatever the organism studied; row order is not kept.

Column: v1.xml-Table_2-Gene
Genes (12): TBX21, PRKCA, IL12B, NCOR2, LRIG3, GPR162, FAABTP, SRGAP1, BEST3, MAPT, PPM1H, DDC
